Paper: PMC5903678
Source: Rummagene, which extracts columns of genes from supplementary tables. Genes are given as human symbols even where the study used another organism, and not in the table's order.

Column: NIHMS865773-supplement-Supp_Tables_1-4.xlsx-SD-Table_3-Unnamed_0
Caption: in human LUAD, but not in squamous cell lung cancer (Extended Data Figure 8a-c; **Supplementary Data Table 1**)
Genes (84): APC AXIN1 AXIN2 BCL9 BTRC CCN4 CCND1 CCND2 CSNK1A1 CSNK2A1 CTBP1 CTNNB1 CTNNBIP1 DAAM1 DAB2 DIXDC1 DKK1 DKK3 DVL1 DVL2 EP300 FBXW11 FBXW4 FGF4 FOSL1 FOXN1 FRAT1 FRZB FZD1 FZD2 FZD3 FZD4 FZD5 FZD6 FZD7 FZD8 FZD9 GSK3B JUN KREMEN1 LEF1 LRP5 LRP6 MAPK8 MMP7 MYC NFATC1 NKD1 NLK PITX2 PORCN PPARD PRICKLE1 PYGO1 RHOA RHOU RUVBL1 SFRP1 SFRP2 SFRP4 SOX17 TCF7 TCF7L1 TLE1 TLE5 VANGL2 WIF1 WNT1 WNT10A WNT11 WNT16 WNT2 WNT2B WNT3 WNT3A WNT4 WNT5A WNT5B WNT6 WNT7A WNT7B WNT8A WNT8B WNT9A
